Paper: PMC6035113
Source: Rummagene, which extracts columns of genes from supplementary tables. Genes are given as human symbols even where the study used another organism, and not in the table's order.

Column: v1.xml-Table_2-Size_cm
Genes (9): ALB JAK1 MET PDGFRB TP53 BRAF APOB CTNNB1 NTRK3
